Paper: PMC12833908 (part 4 of 4)
Gene lists read by software from the paper's tables and supplementary files (Rummagene). Names were converted to human gene symbols, whatever the organism studied; row order is not kept.

Column: media-9.xlsx-Mural-braak_decrease_late
Genes (248): A2M ABCA10 ABCA9 ABCC9 ABI2 ACSL4 ACTB ADAMTS1 ADAMTS4 ADAMTS9 ADGRD1 ADGRF5 ADGRL3 AKAP7 ALPK1 AMOTL1 ANO3 APBB2 ARHGAP15 ARHGAP29 ARHGAP42 ARHGAP6 ARHGEF6 ARID5B ARRDC3 ASAP1 BACH1 BTBD9 C2CD2 CA2 CACNA1C CAMK2D CBLB CD44 CDH6 CEP83 CHST11 CIRBP CMSS1 COBLL1 COL12A1 COL15A1 COL24A1 COL4A1 COL4A2 COL4A3 COL4A4 COL5A3 COL6A3 COLEC12 CP CPE CPEB4 CRISPLD2 CYSLTR2 CYTH3 DACH1 DCBLD1 DENND2B DGKB DGKG DLC1 EBF1 EDNRA ENPEP ENTREP2 EPAS1 EPHA3 EPS8 ESRRG EVL FAM13C FARP1 FGD4 FGF1 FHL2 FILIP1L FN1 FOCAD FRMD3 FRMD4A FRY FSTL1 GABRE GALNT18 GBE1 GGT5 GLS GPATCH2 GPC5 GPCPD1 GPHN GRID1 GRK3 GRK5 GRM3 GRM8 GUCY1A2 H3-3B HTR1F IFI16 IFITM3 IGFBP4 IGFBP7 IL4R IMMP2L INPP4B ITGA7 JAG1 KIF5C KIRREL1 KITLG LAMA2 LAMA4 LAMB1 LAMC3 LCLAT1 LHFPL6 LIN7A LPL LRIG1 LSAMP LZTS1 MAML2 MAP2 MAP2K6 MAP3K20 MCAM MED12L MEF2C MGLL MIPOL1 MPPED2 MPRIP MT2A MYO1B NAALADL2 NAP1L1 NAV2 NAV3 NBEAL1 NFASC NMD3 NOP58 NOTCH3 NR3C1 NTM NTN4 OSMR P2RY14 PAG1 PCBP3 PDE10A PDE3A PDE4D PDE5A PDE7B PDE8A PDGFRB PDZD2 PHC2 PID1 PLA2G4C PLCE1 PLEKHG3 PLS3 PLSCR1 PLXDC1 PPP1R12A PREX2 PRKG1 PSD3 PTEN PTMA PTPRG PTPRK PUM3 QTMAN RAPH1 RASGRF2 RBM25 RBMS3 RBPMS RERGL RFTN1 RGS5 RGS6 RIMS1 RND3 RRBP1 RUNX1T1 SCFD2 SEMA5A SEMA6D SGIP1 SH3KBP1 SH3RF1 SH3RF3 SHOC1 SIPA1L2 SLC12A2 SLC19A1 SLC1A3 SLC30A10 SLC38A11 SLC6A1 SLC6A17 SLC9A9 SLCO1C1 SMOC2 SNRK SNTB1 SOX5 SPARCL1 SPECC1 SPRED1 SPRY1 STAMBPL1 STARD13 STAT1 STXBP5 SUCLG2 SVIL SYTL2 TANC2 TBX2 TCF4 TENM4 TENT5A TFCP2 THBS1 THSD7B TMEM108 TMEM165 TMEM168 TNFRSF21 TNS3 TPM1 TRPC3 TRPC4 USP12 VCL VMP1 VWA8 WSB1 XPO1 ZEB1 ZEB2

Column: media-9.xlsx-Mural-Protective_early
Genes (249): ABCA1 ABCA10 ABCA6 ABCA8 ABCA9 ABCC9 ADGRB3 ADGRF5 ANKIB1 ANKUB1 ANO3 ARHGAP29 ARHGAP32 ARHGAP42 ARHGEF6 ATF7IP ATP1A2 B2M BBS9 BCAS3 BLTP1 C2CD2 C2CD5 CA2 CACHD1 CACNA1C CACNA2D3 CADM2 CCDC102B CD99L2 CDH6 CFAP298-TCP10L CFH CIRBP CLASP2 CLCN3 CNTNAP2 COBLL1 COL4A3 COL4A4 COLEC12 CPPED1 CSMD1 CTNNA2 CTTNBP2 CYSLTR2 CYTH3 DAAM2 DAB1 DCN DENND2B DGKB DISC1 DLC1 DLEU7 DNAAF9 DPP10 EBF1 ENPP2 ENTREP2 EPS8 ETV1 F13A1 FAM135A FAM13C FBXW8 FGF1 FGF12 FGF14 FHL5 FRMD3 FRMD6 FRY GAB1 GAS7 GJC1 GPC5 GPCPD1 GRIK2 GRK3 GRM3 GRM8 GUCY1A1 GUCY1B1 HERC1 HLF HSPA2 HTR1F IFI44 IFI44L IL1RAPL1 INPP4B ITFG1 ITIH5 ITM2B KALRN KCNIP1 KCNIP4 KCNQ5 KIRREL1 KLHL23 LAMA2 LCLAT1 LDB2 LEF1 LHFPL6 LPL LRRTM4 LSAMP MAP2 MAPK10 MED12L MEF2C MGLL MICU3 MOB3B MPPED2 MTSS1 MYO1B MYO6 NALF1 NLGN4Y NOTCH3 NR1D2 NR2F2 NR3C2 NRG3 NRXN1 NTN4 NUCKS1 OXR1 P2RY14 PALD1 PAPSS2 PARP8 PBX1 PCBP3 PCDH9 PDE5A PDE7B PDE8B PDGFRB PDZD2 PER3 PHKB PID1 PIK3CD PIP5K1B PKIG PLCB4 PLP1 PLSCR1 PLXDC1 PREX2 PRKG1 PRRX1 PSD3 PTEN PTH1R PTN PTPRD PTPRG PTPRK RABGAP1 RAD51B RAPGEF4 RAPGEF5 RAPH1 RASGRF2 RBFOX1 RBMS3 RCOR3 RCSD1 RERG RERGL RFC1 RGL1 RGS4 RGS5 RGS7 RHOJ RIMS1 RIPOR3 RNF220 RPRD2 RUNX1T1 SCARB1 SCP2 SEMA5A SENP7 SERPINI1 SESN3 SGCE SH3RF1 SIPA1L2 SKIC3 SLC12A2 SLC12A7 SLC19A1 SLC1A3 SLC20A2 SLC30A10 SLC38A11 SLC60A2 SLC6A1 SLC6A12 SLC8A1 SNRK SNTB1 SOX5 SPARCL1 SPECC1 SPTBN1 SSH2 STAMBPL1 STAT1 SUMF1 SYN3 SYNPO2 SYT1 TANC2 TBX2 TCAF1 TCAIM TCF4 TIMP3 TJP1 TMEM108 TMEM62 TNFRSF21 TNIK TNRC6A TNRC6B TRPC3 TRPC4 TTC21B TTN TXNIP UACA USP9Y UTY VWA8 WDPCP XRRA1 ZC3H6 ZDHHC17 ZEB1 ZNF385B ZSWIM5

Column: media-9.xlsx-Mural-Damaging_early
Genes (250): ABL1 ABTB2 ACTN1 ADAM12 ADAM17 ADAMTS1 ADAMTSL3 AFDN AFF3 AFF4 AGO2 AHCYL2 AKAP12 AKAP13 ALCAM ANKH ANXA2 APOLD1 ARHGAP10 ARHGEF28 ARIH1 ARPC2 ATF6 ATP13A3 ATP1B3 AXL B4GALT5 BACH2 BCKDHB BCL6 BICC1 BMP5 BMP6 BNC2 BRAF BTG2 CAB39L CAMK1D CAPZB CCN1 CCNH CCNL1 CDC14B CDC42EP4 CDH11 CEBPD CHD1 CHD2 CHSY1 CHSY3 CLIC4 CLIP1 COL11A1 COL18A1 COL4A1 COL4A2 COL6A2 COPA CREB3L2 CREB5 CREM CRISPLD2 CSNK1A1 CTBP2 CTIF CTNNB1 CUX1 CYFIP1 DAPK1 DUSP1 EGFR EGR1 ELF1 ELF2 ELL2 ELOVL5 EPHA7 ERBIN ERCC1 ESYT2 ETF1 EXT1 EYA2 F3 FAM13B FBXL7 FBXO34 FGFR1 FGFR2 FKBP5 FMNL2 FNDC3B FOS FOSB FOSL2 FOXK2 FOXO3 GABARAPL1 GEM GFPT2 GLIS3 GLUL GMDS GNA12 GNAL GPBP1 GPC6 GPR174 HABP4 HDAC4 HEYL HIPK2 HIVEP2 HNRNPC HOMER1 HSPA1A HSPA9 HSPH1 IER2 IGF1R INSR INTS6 ITGAV JUN JUNB JUND KAZN KCTD20 KDM2A KDM6B KLF2 KLF6 KLF9 L3MBTL4 LDLRAD4 LHFPL2 LPP LRCH3 LRRFIP1 MAFF MAN2A1 MCC MCL1 MED13L MID1 MRTFA MSI2 MT-ND4 MTHFD1L NAMPT NBEAL1 NFE2L2 NFIL3 NFKB1 NFKBIA NFKBIZ NID1 NPAS2 NR4A1 NR4A2 NR4A3 NRP2 NUP98 NXN OPA3 PCGF5 PDE3A PDE7A PDLIM1 PER1 PGAP1 PHF10 PHLDA1 PITPNC1 PLPP3 PPP1CB PPP2R1B PRDM6 PRKAG2 PRKCA PTGES3 PTPRM RAB7A RAP1A RAP1B RASSF8 REL RHEB RHOB RNF19A SAMD4A SDK1 SEMA3C SEPTIN11 SIK2 SIK3 SKI SKIL SLC22A23 SLC2A3 SLC38A2 SLC4A4 SLC4A7 SLC7A2 SMAD3 SMC5 SMURF1 SNX25 SORBS1 SPAG9 SPIDR SPRED2 SPSB1 SQSTM1 SRGAP1 STAT3 STK24 SYTL4 TACC1 TCF7L2 TDRP THBS1 THSD4 TIAM1 TIPARP TLN2 TNFAIP3 TOP1 TPM4 TRA2B TRAPPC10 TRIO TRPM3 TSC22D2 UBASH3B UBE2D3 UBE2K UBR1 UBR4 VCL VMP1 YBX3 ZBTB1 ZBTB16 ZFAND3 ZFP36 ZHX2 ZNF141 ZNF331 ZSWIM6

Column: media-9.xlsx-Mural-Protective_late
Genes (250): ABCA10 ABCA6 ABCC9 ABHD2 ABI2 ADAMTS1 ADAMTS4 ADAMTS9 ADGRB3 ADGRD1 ADGRF5 ADGRL3 AGAP1 ANKRD44 ANO3 APBB2 ARHGAP17 ARHGAP26 ARHGAP29 ARHGAP42 ARHGEF12 ARHGEF7 ASAP1 ATP1A2 B2M BCL2 BTBD9 BTG1 C1QTNF1 C2CD2 CA2 CACNA1C CADM2 CALD1 CAMK2D CBLB CCDC102B CDC42EP4 CDH6 CERS6 CIRBP CLMN CNTNAP2 COBLL1 COL4A1 COL4A2 COL4A3 COL4A4 COL5A3 COLEC12 CPE CPEB4 CPM CRISPLD2 CSMD1 CYSLTR2 CYTH3 DAAM2 DACH1 DCN DDX5 DENND2A DENND2B DENND3 DGKB DISC1 DLC1 DOCK10 DPP10 DPYSL2 EBF1 ECE1 EDIL3 EDNRA ELL2 ENTREP2 EPAS1 EPS8 ERBB4 ETS1 FAM13C FGF1 FRMD3 FRMD4A FRY GABRE GGT5 GJC1 GPC5 GPCPD1 GRAMD2B GRIA4 GRIK2 GRK3 GRK5 GRM3 GRM8 GUCY1A2 H3-3B HES4 HIP1 HTR1F IFI16 IFITM3 IGFBP4 IGFBP7 IL18R1 IL1RAPL1 INPP4B ITGA1 ITGB5 JAG1 KALRN KANK3 KCNE4 KCNIP4 KIRREL1 KLHL23 LAMA4 LAMB1 LAMC3 LEF1 LHFPL6 LIN7A LPL LRIG1 LRRTM4 LSAMP LZTS1 MACF1 MAML2 MAOA MAP1B MAP2 MAP2K6 MAP3K20 MCAM MED12L MEF2C MFGE8 MGLL MICU3 MPRIP MTSS1 MTUS1 MYO1B MYO6 NAV2 NBEAL1 NOTCH3 NRXN1 NRXN3 OSMR P2RY14 PAG1 PALD1 PALM2AKAP2 PAPSS2 PCBP3 PDE10A PDE1C PDE3A PDE4B PDE4D PDE7B PDE8A PDGFRB PDK4 PHC2 PHKB PHLPP1 PID1 PIP5K1B PITPNC1 PLCE1 PLCL1 PLEKHG3 PLS3 PLSCR1 PLXDC1 PPP1R12A PREX2 PRKG1 PTEN PTH1R PTMA PTPRD PTPRG PTPRK RAPGEF4 RAPGEF5 RAPH1 RBMS3 RBPMS RCSD1 RERG RFTN1 RGL3 RGS5 RGS6 RHOB RHOJ RNF152 RNF24 RUNX1T1 S1PR3 SECISBP2 SEMA5A SGIP1 SIPA1L2 SLC12A2 SLC19A1 SLC1A3 SLC30A10 SLC38A11 SLC6A1 SLC6A12 SLC6A13 SLC6A17 SMOC2 SNRK SNTB1 SORT1 SOX5 SP3 SPARC SPARCL1 SPRED1 SPTBN1 STARD13 STXBP5 TBX2 TCF4 TERF2IP TFPI THSD7B TIMP3 TMEM165 TNFRSF21 TNS3 TRPC3 TRPC4 TTLL7 TXNIP UTRN VMP1 ZBTB38 ZEB1 ZEB2 ZFHX3

Column: media-9.xlsx-Mural-Damaging_late
Genes (247): ABI3BP ABLIM1 ACADL ADAM12 ADAMTSL3 ADCY5 ADD3 AFDN AHCYL2 AKAP13 ALCAM ALDH1L1 ALDH7A1 ANKRD28 ANO2 AOPEP ARHGAP10 ARHGAP20 ARHGAP21 ARHGAP28 ARHGEF28 ARNT2 ATP1B3 BACH2 BCAT2 BCKDHB BICC1 BMP5 BMP6 BNC2 BTD C8orf34 CAB39L CACNB2 CAPZB CDC14A CEMIP CFH CHST15 CHSY3 CLMP CLU COL11A1 CPAMD8 CPED1 CREM CYP1B1 DAPK1 DCDC2 DCDC2C DHRS3 DIP2B DIXDC1 DNAH14 DOCK4 DSP DUSP1 ECHDC2 EDA EGFR EHBP1 ENPP6 EPHA7 ERRFI1 EXT1 EYA1 EYA2 EYS F3 FAM20A FAM91A1 FAT3 FAT4 FBN1 FBXL7 FCHSD2 FGD6 FGFR1 FGFR2 FHIT FLRT2 FMNL2 FOS FOXO1 FOXP2 GK5 GLUL GMDS GNAL GPC6 GPM6A GREB1 HDAC4 HIF3A HP1BP3 HS3ST5 HSPA1A HSPH1 IGF1R IGF2BP2 IL18 INSR JAM2 JAM3 JAZF1 KANSL1 KANSL1L KAT2B KAZN KCNK2 KCNMA1 KCNQ3 KCNT2 KIAA1217 KIAA1671 L3MBTL4 LDLRAD4 LEPR LGR4 LHFPL2 LIFR LINGO2 LRFN5 LRMDA LRP1B MAGI1 MAGI2 MAN1C1 MDGA2 MED13L MICAL2 MICOS10 MICU1 MID1 MLLT10 MSI2 MXI1 MYRIP NAA11 NCOA1 NDRG1 NEBL NEO1 NFIA NHSL2 NOVA1 NR2F1 NRG1 P4HA1 PARD3 PARD3B PATJ PBX3 PCCA PCGF5 PDE7A PDGFD PDLIM1 PDZRN3 PDZRN4 PHACTR2 PHLDB2 PIAS1 PKP2 PLA2R1 PLD1 PLXDC2 PLXNA4 PPFIBP1 PPM1H PPP1CB PRDM6 PRELID2 PRKAG2 PRKCA PRKCH PTGDR PTPN13 PTPRE PTPRM RAB11A RALGPS2 RANBP3L RETREG1 RIN2 ROBO1 SAMD4A SDC2 SEM1 SEMA3C SESTD1 SETBP1 SGCD SH3BP5 SH3D19 SIK2 SIPA1L1 SLC13A3 SLC16A12 SLC24A3 SLC38A2 SLC39A11 SLC41A2 SLC47A1 SLC4A4 SLC6A20 SLC7A11 SLC7A2 SLC9B2 SLCO1A2 SLIT2 SNCAIP SNED1 SNTG2 SORBS1 SPTLC3 SSBP3 ST6GAL1 STIM2 STK24 SYNDIG1 SYTL4 TBC1D5 TBC1D8 TBL1XR1 TCF7L1 TCF7L2 TFDP2 TGFBR3 THSD4 TLN2 TMEM132C TMOD1 TRPM3 TSPAN18 TSPAN5 UNC5C URB1 USP54 VEGFA VGLL4 WDR86 WWOX WWTR1 ZBTB16 ZFHX4 ZIC1

Column: media-9.xlsx-Endo-braak_increase_early
Genes (248): ABCC4 ABCD3 ACSL4 ACSL5 ADAMTS1 ADAMTS9 ADD1 ADGRL4 ADIPOR2 AFF3 AKAP12 ANGPT2 ANO2 ANO6 ANXA2 ARHGAP26 ARHGAP29 ARRDC3 ASAP1 ASRGL1 ATOH8 ATP11A ATP11C ATP1A1 ATP7B B4GALT5 BACE2 BACH1 BCR CACNA1C CADM2 CADPS2 CAMK2D CCNY CCSER1 CD59 CDC42BPA CDH5 CDYL2 CEBPD CERK CFAP298-TCP10L CFH CFLAR CHIC2 CHPT1 CHSY1 CLDN5 CMIP CP CPNE8 CRIM1 CRTC3 CSNK1A1 CYTH1 DDX5 DEPP1 DGKH DOCK4 DOCK9 DUSP5 ECPAS EDN1 EEF1A1 EGFR ELF2 ELL2 ELOVL7 EMP1 EPB41L4A ERG ERO1A ETFA ETS2 ETV6 EVA1C FAM107A FKBP5 FMNL2 FNDC3B FOSL2 G3BP1 GADD45B GALNT15 GALNT18 GGT5 GLIS3 GRB10 HIPK3 HIVEP1 HSP90B1 IFI16 IFITM3 IFNGR1 IGFBP3 IL18R1 IL1R1 IL4R IL6ST IQSEC1 IRAK3 ITGA1 ITGAV ITPR2 JMJD1C KALRN KCNT2 KCTD12 KCTD8 LAMA5 LDLRAD3 LIMK2 LRRC1 LRRFIP1 MAN2A1 MAP2 MARCHF3 MCF2L MCTP1 MFAP3 MGAT4A MID1 MIDN MOSMO MRTFB MSN MT1M MT2A MTHFD1L MYO9A MYOF NAMPT NAP1L1 NAV1 NEDD9 NLK NPAS2 NUDCD1 NUFIP2 OSMR PALM2AKAP2 PAPSS2 PARVB PDE10A PDE8A PDLIM1 PDLIM5 PDZD2 PEAK1 PECAM1 PELI1 PGCKA1 PHF10 PICALM PIK3R3 PITPNB PITPNC1 PITPNM2 PLA1A PLEKHG1 PLOD2 PLPP1 PLSCR1 PLSCR4 PLXNA2 PON2 PPA1 PPP3CA PRKCA PTPN12 PTTG1IP PXN RALGAPA2 RAP1B RBM17 RBMS1 RBPMS REEP3 RELL1 RFTN1 RFX3 RNF145 ROCK2 RPGR RTN4 S1PR1 SEC14L1 SEMA6B SERPINE1 SESTD1 SIK3 SLC16A1 SLC1A1 SLC22A23 SLC26A2 SLC38A2 SLC4A7 SLC52A3 SLCO3A1 SLCO4A1 SMAD9 SNTG2 SOCS3 SOD2 SORT1 SPARC SPATA6L SSH1 ST6GALNAC3 STARD4 STAT3 STAU2 STK3 STX12 SULF2 SUSD6 SVIL SWAP70 SYTL4 TACC1 TEAD1 TGM2 TM4SF1 TMEM165 TMSB10 TMTC1 TRIM5 TSHZ2 TTC7A TUBB6 TXNIP UBA6 UBE2D3 UBR5 UPP1 USP34 VMP1 VWF WARS1 WNT2B XRN2 YBX3 ZBTB16 ZFAND3 ZFYVE28 ZMYND8 ZNF385D ZSWIM6

Column: media-9.xlsx-Endo-braak_decrease_early
Genes (250): A2M ABCB1 ABCG2 ABLIM1 ABLIM3 ACTN2 ACVR1 ADGRF5 ADK AGAP1 AIF1L AKAP9 ANKRD29 ANKRD37 ANKRD44 ANO10 AP1S2 APBB2 APCDD1 ARHGAP18 ARHGEF12 ARHGEF28 ARNT2 ATL2 ATP10A ATP9A AUTS2 BBS9 BCAS3 BICD1 CA4 CALM1 CCDC141 CCND3 CD2AP CD320 CD34 CDC14A CDC14B CDH2 CDK6 CGNL1 CHD9 CLASP2 CLIC5 COBLL1 CTBP2 CTNNA2 CXCL12 DACH1 DDX60L DENND2C DGKE DGKI DLC1 DNM3 DUSP1 EBF1 EEPD1 EFR3B EIF2AK2 EMCN EML1 ENG ENTPD1 EPHA3 EPHA4 EPN2 ESYT2 FAXDC2 FBXL13 FGD6 FMNL3 FN1 FNBP1 FOCAD FOXN3 FOXQ1 FRMD4B FRY GAB1 GBP4 GCNT1 GLCCI1 GPCPD1 GPR85 HEG1 HERC6 HES1 HLF HMCN1 HSPA1A ICA1 ID1 IER2 IFI27 IFI44 IFI44L IFIT1 IMMP2L INPP5D ISG15 ITGA6 ITIH5 ITM2A ITSN1 JARID2 JCAD JUN KANK1 KDM7A KIAA1671 KLF12 KLF2 LAMA3 LAMA4 LCORL LDLRAD4 LEF1 LIFR LIMS2 LMCD1 LMO2 LRMDA LRP8 LRRK2 MAML2 MAML3 MAP3K1 MAP4K4 MBNL2 MBOAT2 MECOM METTL15 MFHAS1 MFSD2A MGLL MLLT3 MX1 MYO10 MYRIP NAALADL2 NCALD NET1 NFIA NHS NKD1 NPIPB4 NR3C1 NR4A1 NRP1 NRP2 OCLN PALMD PAM PARD3B PARP14 PBX1 PDGFB PGM5 PIK3CB PLCB4 PLPPR4 PPARD PPM1H PRELID2 PRICKLE2 PRKCH PROM1 PRTG PSD3 PTPRB PUM1 QKI RAD51B RAMP2 RASGRP3 RASSF3 RBM20 RCSD1 RHOBTB1 RNASE1 RNF213 RNF220 RORA RSAD2 RUNDC3B RUNX1T1 SAMD12 SAMD9L SEMA6A SENP7 SERINC5 SERPINB6 SGMS1 SHLD1 SLC12A2 SLC16A14 SLC38A5 SLC39A10 SLC39A8 SLC5A6 SLC6A6 SLC7A1 SLC7A5 SLCO1A2 SLCO2B1 SMYD3 SNED1 SPOCK2 SPOCK3 SPTAN1 SPTBN1 SRGAP2 SRGAP2B SRGAP2C ST3GAL6 ST6GAL1 ST8SIA6 STAT1 STOX2 STXBP6 TANC2 TANK TBC1D4 TBC1D5 TBL1X TFRC TGFBR2 THSD4 TJP1 TNFSF10 TOX TRPC6 TRPM3 TSPAN5 TTN USP54 UTRN UTY VWA8 XAF1 ZBTB20 ZFHX3 ZKSCAN1 ZNF385B ZNF423 ZNF532 ZNF704 ZSWIM5

Column: media-9.xlsx-Endo-braak_increase_late
Genes (249): ABL2 ACTN4 ADAMTS1 ADAMTS9 ADD1 ADIPOR2 AFDN ANGPT2 ANKRD12 ANKRD17 ANKS1A ANO2 APOLD1 ARFGEF2 ARHGAP26 ARL15 ASAP1 ASRGL1 ASXL1 ATOH8 ATP11A ATP11C ATP1A1 ATP1B3 BACE2 BAZ1A BHLHE40 BRD4 BTG1 CADPS2 CARHSP1 CCDC149 CD34 CDA CDH2 CDKN1A CDYL2 CEBPD CEP112 CHIC2 CHSY1 CLDN5 CNOT6L CNOT8 CNST CPNE8 CRADD CREM CTTNBP2NL CYSTM1 DAB2IP DDX3X DEK DENND4A DLL4 DOCK1 DOCK4 DOCK6 DOCK9 DUSP1 DYNC2I1 DYSF ECT2 EFNA1 EGFL7 ELL2 EPB41L4A EPHA4 ERBIN ERG ETV6 FAM241A FCHO2 FKBP5 FLI1 FLT1 FMNL2 FNDC3B FOSL2 FOXO3 FYN GALNT15 GALNT18 GJA1 GLIS3 GMDS HK1 HLA-E HNRNPA2B1 HP1BP3 HYAL2 IFI16 IFNAR1 IGF2R IGFBP7 IL4R INPP5D INSR IQSEC1 IRAK3 ITGA1 ITGA10 ITSN2 JMJD1C JUNB KALRN KANSL1 KAT2B KAT6A KCTD12 KCTD8 KMT2E LDLRAD3 LHFPL6 LIMCH1 LIMK2 LRCH1 LRRC32 MACF1 MAFF MAGI1 MAP3K3 MARCHF3 MBNL1 MCPH1 MCTP1 MECOM MEF2C MFAP3 MGAT1 MGAT4A MID1 MOSMO MPDZ MRPL1 MRTFB MSI2 MT-ND3 MT1E MT1M MT2A MYO9A NACC2 NAV1 NEDD4 NFKBIA NOTCH4 NPAS2 NPC1 NUFIP2 OSBPL10 OSMR PALM2AKAP2 PAPSS2 PDK4 PECAM1 PELI1 PGCKA1 PHACTR1 PIK3C2B PLEKHG1 PLPP1 PLSCR1 PLSCR4 PON2 PRKCA PRKCE RALGAPA2 RAP1B RAPGEF5 RASGRP3 RBM17 RBMS1 RBMS2 RBPMS REEP3 RELL1 RESF1 RFX3 RHOJ RIMKLB RNF145 ROCK2 RPGR RTN1 S1PR1 SASH1 SCARB1 SDCBP SEC14L1 SEMA3F SEMA6B SESTD1 SGPP2 SLC1A1 SLC2A3 SLC38A2 SLC52A3 SLC7A1 SLCO4A1 SMIM3 SOCS2 SOCS3 SOD2 SP100 SPIDR SRGN SRPK2 SRRM2 ST6GALNAC3 STARD4 STAT3 STAU2 STK3 STX12 SUSD6 SWAP70 SYTL4 TACC1 TANC1 TBC1D22A TBCD TCF4 TGM2 TM4SF18 TMEM132C TMPO TMTC2 TNFRSF10D TPST2 TSC22D1 TSC22D3 UBE2D3 UBR5 USP15 USP34 UVRAG VGLL4 VTI1A WASF2 WNT2B WWTR1 XRN2 YBX3 YES1 ZBTB38 ZBTB46 ZFAND3 ZNF407

Column: media-9.xlsx-Endo-braak_decrease_late
Genes (250): A2M ABCB1 ABCD3 ABCG2 ABLIM1 ADGRF5 ADGRG6 ADGRL3 ADIRF ADK AFF3 AGO4 AKAP12 AKAP7 ANKAR ANKRD36C ARRDC3 ATP10A ATP7B ATP9A B2M BABAM2 BACH2 BMP2K CA4 CADM2 CALD1 CAPS2 CASP10 CAV1 CAVIN2 CCDC7 CCDC91 CCN1 CD109 CD47 CD99L2 CDC14A CELF2 CEMIP CFAP298-TCP10L CFH CHKA CHN1 CIRBP CLIC4 CLIC5 CLU COBLL1 COL4A1 COL4A2 CP CPE CSMD1 CTNNA2 CXCL12 CYLD DACH1 DCLK1 DDX60 DDX60L DEPTOR DGKI DLG2 DLGAP1 DNM2 DYNC2H1 EBF1 EDN1 EML1 ENOSF1 EOGT EPHA3 EPSTI1 ESYT2 EXT1 FAM120B FAM13A FGD6 FOCAD FRAS1 FUT8 FZD6 GALNT17 GPATCH2 GPCPD1 GPM6A GPR85 GRK5 HEG1 HERC6 HIBCH HIF1A HLA-A HLF HSPA4L ICA1 ID1 IFI27 IFI44 IFI44L IFNGR1 IL13RA1 IL1R1 IMMP2L ITFG1 ITGA6 ITIH5 ITM2A JAM2 JCAD KANK1 KCNT2 KDM7A KHDRBS2 KIAA1217 KIAA1671 KLF12 LAMA4 LDLRAD4 LEPR LIFR LIMS2 LMO2 LRMDA LRRTM4 LYPLAL1 MAGI2 MAML2 MAP2 MAP2K5 MBD5 MBOAT2 MCC MEF2A MFHAS1 MLLT3 MOB3B MTSS1 MTUS1 NAALADL2 NALF1 NCALD NDRG1 NEK3 NEK7 NET1 NFIA NPIPB4 NR3C2 NR4A1 NRXN1 NRXN3 NT5DC1 OGA OMD PALMD PAM PARD3B PCDH9 PDE3B PDE4B PDE4D PDGFB PDXK PGM5 PHF14 PLCB4 PLCL1 PLP1 PLPPR4 PRKACB PRKD1 PROM1 PRTG PSMA1 PTPRD QTMAN RAD51B RANBP17 RAPH1 RCSD1 RGS5 RGS6 RHOBTB1 RIMS1 RIMS2 RNF19A RORA RSAD2 RUNDC3B RUNX1T1 SAMD4A SCLT1 SENP6 SFPQ SLC16A14 SLC22A5 SLC30A9 SLC5A4 SLC5A6 SLC6A6 SLCO1A2 SMAD6 SMAD7 SNAP25 SNED1 SPARCL1 SPATA1 SPATS2L SPOCK2 SPOCK3 SSBP2 ST8SIA6 STAT1 SUMF1 TBC1D4 TCIM TDRD3 TEK TENT2 TFRC THSD4 TLN2 TMCC1 TMEM168 TMSB4X TNFSF10 TNRC6A TRA2A TRPM3 TRPM6 U2SURP UFL1 USP54 VCAM1 VIM VWA8 WARS1 WSB1 XAF1 ZDHHC21 ZEB2 ZKSCAN1 ZMAT1 ZMYND8 ZNF385B ZNF423 ZNF518A ZNF532

Column: media-9.xlsx-Endo-Protective_early
Genes (248): A2M ABCA1 ABCG2 ABLIM1 ADGRF5 AFDN AGAP1 AGTPBP1 ANGPT2 ANKRD37 ANKUB1 APCDD1 APPL2 ARFGEF1 ARGLU1 ARHGAP12 ARHGAP15 ARMCX4 ARNT2 ARSG ATP10A ATP6V1C1 ATP7B ATXN2 AUH BABAM2 BBS9 BCAS3 BLTP1 BNIP3L BRWD3 BTNL9 CBLB CCNY CD99L2 CDH2 CEMIP2 CGGBP1 CGNL1 CHD9 CHST12 CHST15 CNTLN COX6C CP CSF3 CSGALNACT1 CWF19L2 CYYR1 DACH1 DCBLD1 DDX17 DEPTOR DISP1 EBF1 ENTPD1 EPC1 EPHA3 EPS15 ESR2 ESYT2 EXOC1 EXOC4 FAM227B FAXDC2 FCHO2 FGGY GAB1 GALNT15 GCNT1 GPCPD1 GPR85 HBP1 HERC4 HERPUD1 HIF1A HLF IFT140 IGF1R IMMP1L IMMP2L INSYN2A ITGA1 ITIH5 ITM2A JAM2 JCAD KCNMB4 KDM7A KIDINS220 KLF12 LAMA4 LEPR LMO2 LRMDA MAML3 MAOA MAP2K5 MAP3K1 MAP3K20 MAP4K3 MAPK14 MCC MECOM MGAT5 MGST2 MLLT1 MLLT3 MOB3B MRTFB MSH3 MTERF4 MTF2 MTSS1 MTUS1 MTX2 MYO6 MYRIP MYSM1 NCOA1 NET1 NFIA NGLY1 NR3C1 NR3C2 NSD3 NUDCD3 ODF2L OGA OSBPL1A PAPSS2 PARG PCCA PCMTD1 PDCD4 PDE5A PDK4 PDXDC1 PHF21A PHF3 PIAS2 PIGC PIK3CB PLAG1 PLPPR4 PON2 PPM1H PPP3CC PRKACB PRKN PRTG PTPRB PTPRK R3HCC1L RAD51B RANBP17 RASA2 RASSF3 RBL2 RBM20 RCL1 RCOR3 RCSD1 RELCH REV3L RHOBTB1 RIMS1 RNF144B RNF217 RNGTT RORA RPA1 RPL13A RPL21 RUNDC3B RUNX1T1 SAMM50 SCAMP1 SCARB1 SERINC5 SERPINB6 SESN3 SF3B1 SGMS1 SHPRH SHROOM2 SLC12A2 SLC12A6 SLC16A1 SLC1A1 SLC22A5 SLC39A10 SLC5A6 SLC60A2 SLCO1A2 SNED1 SNRK SOD2 SORBS2 SPAAR SPATA1 SPOCK3 ST8SIA6 SUN1 TAFA2 TANK TBC1D4 TCEA1 TFRC TGFBR2 THSD1 THSD4 THSD7A TJP1 TMEM123 TMLHE TNS1 TRIM25 TRIQK TSPAN5 UACA UBE2E2 UBE2E3 UBE2R2 VAV3 VGLL4 VPS36 VPS54 WASF2 WDFY3 WSB1 WWOX XPO1 XPR1 XRN1 YIPF4 YTHDC1 ZDHHC20 ZFAND6 ZFYVE16 ZKSCAN1 ZNF280D ZNF292 ZNF366 ZNF438 ZNF451 ZSWIM5 ZZZ3

Column: media-9.xlsx-Endo-Damaging_early
Genes (250): ABR ACER3 ACSL5 ACTB ACTG1 ACTN1 ACTN4 ACTR3 ADAMTS1 ADGRL4 ADIPOR2 AFF4 AKAP12 ANKRD17 ANO2 APOLD1 ARAP3 ARID5A ARL15 ARPC2 ASXL1 ATP11A ATP1A1 ATP1B3 B4GALT5 BACE2 BAZ1A BCL2L1 CADM2 CALD1 CASP4 CAVIN2 CCN1 CCN2 CCNH CCNL1 CD59 CDH11 CDH5 CDK17 CELF2 CHORDC1 CHSY1 CMTM8 CNN3 CNTNAP2 COL4A1 COL4A2 CPNE8 CREB1 CREM CRIM1 CRTC3 CRY1 CSNK1A1 CSRNP1 CTNNA1 CTTNBP2NL CX3CL1 CYFIP1 CYTH1 DDX21 DDX3X DENND5A DLGAP4 DNAJA1 DOCK6 DUSP1 DUSP16 DUSP5 ECPAS EDN1 EGR1 EHD4 EIF1 EIF3A ELF1 ELL2 ELMO1 ELOVL5 EMP1 EVA1C FBXO11 FERMT2 FLT1 FMNL2 FNDC3A FNDC3B FOSL2 GARRE1 GBE1 GBP1 GBP2 GCH1 GNAI2 HBEGF HSP90AA1 HSP90AB1 HYAL2 IER2 IL18R1 INPP1 INSR IQCJ-SCHIP1 ITCH ITGA5 ITGB1 JUN KALRN KCTD12 KDM6B KIAA0232 KLF2 KLF4 KLF6 KLF7 KLHL2 KTN1 LDLR LRRC8A LRRFIP1 LUZP1 MAGI3 MAP2 MAST4 MCF2L MCL1 MIDN MLKL MORF4L2 MPDZ MSN MSRA MT-CO1 MT-CYB MT-ND4 MT1E MT1M MT2A MYH9 MYO1E NAV2 NEDD9 NES NFE2L2 NFKBIZ NOS3 NOSTRIN NOTCH1 NR4A1 NSUN6 NXPE3 PALM2AKAP2 PARP14 PECAM1 PELI1 PHLDB1 PICALM PITPNB PITPNC1 PLA1A PLEKHG1 PLPP1 PLSCR1 PLXNA2 PPA1 PSME4 PTGES3 PTPN12 PTPN14 RALY RAPGEF1 RASAL2 RASIP1 RBMS2 RELL1 RHOB RIMKLB RNF130 RPS6KA3 RRBP1 RTN4 RUFY3 RYBP S1PR1 SAMD4A SAT1 SEC14L1 SEC62 SENP5 SESTD1 SF1 SIK3 SKI SKIL SLC20A1 SLC4A7 SLCO4A1 SOCS3 SON SORBS1 SOX18 SP100 SPAG9 SPARC SPEN SPRED2 SRGN SRPK2 STARD4 STAT3 STOM STX12 SWAP70 TACC1 TAMALIN TBCA TEAD1 TIAM1 TIMP3 TM4SF1 TMEM132C TMEM50B TNFRSF10D TNS2 TPM3 TPM4 TRA2B TRIM44 TSC22D2 TUBB6 UBC UBE2D3 UBR1 VAPA VCL WARS1 WWTR1 XAF1 YBX3 YES1 ZBTB38 ZC3HAV1 ZFAND3 ZFAND5 ZFP36 ZFR ZFYVE28 ZRANB2 ZSWIM6

Column: media-9.xlsx-Endo-Protective_late
Genes (248): ABCA5 ABCD3 ABCG2 ABLIM1 ACACB ACER2 ADGRB3 ADGRF5 ADGRL3 AKAP13 AKAP9 ALPK1 ANK2 ANK3 ANKRD26 ANKRD28 ANKRD30BL ANKRD36C ANKRD44 ARHGAP29 ARHGEF37 ARIH2 ARNT2 ARSG ATP10A ATP7B ATP9B ATRNL1 AUH CACNA1C CADM2 CAMK2D CARD8 CCDC88A CD99L2 CDC14A CDC14B CEP192 CEP68 CERK CFH CHKA CHST15 CIRBP CLASP2 CMTM8 CNTN5 CNTNAP2 COL18A1 CP CSGALNACT1 CSMD1 CTNNA2 CTNND2 CUL5 CYLD DAB1 DCLK1 DDX17 DDX60L DERA DLG2 DLGAP1 DMD DNAJC10 DPH6 DPP10 DST EDN1 ENPP2 EOGT ERBB4 ESYT2 ETS2 EVL FAM120B FAXDC2 FBXL20 FBXW4 FGF12 FZD6 GALNT15 GALNT17 GLIS3 GLUL GPCPD1 GRB10 GRIK2 GRM7 HGSNAT HIF3A HLF HS6ST3 ICA1 IFI44 IL1RAPL1 IL4R IRAK3 ITGA1 ITGA6 ITGAV JCAD KALRN KAZN KCNIP4 KCNMB4 KCNQ5 KCNT2 KIAA1217 KIAA1328 KIDINS220 KIF1B LEPR LMBRD1 LMO2 LRP1B LRRFIP2 LRRTM4 LSAMP LYPLAL1 MAP3K20 MAPK14 MBOAT2 MCC MDGA2 MDM2 METTL15 MOB3B MRRF MTF2 MTUS1 MYEF2 MYO5C MYRIP NAALADL2 NAV2 NCAM2 NCOR1 NEK3 NET1 NHLRC2 NIPSNAP2 NLK NR3C2 NRCAM NRG3 NRXN1 NRXN3 NT5DC1 NTRK2 NUP133 OGA OPCML OXR1 PARD3B PARP14 PCDH9 PDCD4 PDE4B PDE4D PDK4 PDXK PDZD2 PDZRN3 PER3 PEX5L PHF21A PIAS2 PIGN PIR PKD2 PLCE1 PLP1 PNISR PPP2R2B PRKN PRKX PRSS23 PRTG PTPRB PTPRD RAD51B RBL2 RBM20 RCOR3 REV3L RHOBTB1 RIMS1 RNF144B RNF4 ROBO2 RPGR RPS6KA2 RUNX1T1 SBF2 SCN2A SCN3A SEC23A SECISBP2 SERINC5 SESN3 SF3B1 SFMBT2 SLC16A6 SLC1A1 SLC26A2 SLC2A1 SLC5A4 SLC5A6 SLC6A6 SMAD6 SNED1 SNTG1 SOX5 SPAAR SPG7 SRSF11 SRSF5 STAT1 SYNRG SYT1 TAF1 TAFA2 TERF2IP TFRC THSD4 THSD7A TNRC6A TNS1 TOGARAM1 TOX TUT4 UFL1 VAMP4 VPS36 VWA8 VWF WDPCP WDR11 WSB1 ZC3H6 ZKSCAN1 ZMAT1 ZMYND8 ZNF248 ZNF385D ZNF423 ZNF43

Column: media-9.xlsx-Endo-Damaging_late
Genes (250): A2M ABCB1 ACTB ACTG1 ACTN4 ADGRL2 ADGRL4 AFF1 AHCYL2 ANGPT2 ANKH ANKRD17 ANKRD37 ANO2 ANO6 ANXA3 APBB2 APOLD1 ARHGAP31 ARL15 ASRGL1 ATP11A ATP1A1 AUTS2 B4GALT5 BACE2 BCL2L1 BMPR2 BSG BST2 CADPS2 CALCRL CALM1 CAMSAP2 CAVIN2 CCDC50 CCNL1 CD55 CDH11 CDH2 CDKAL1 CEBPD CHORDC1 CHSY1 CLEC2B CLIC2 CNOT6L CPNE8 CRK CRY1 CTTNBP2NL CYRIB DAB2IP DEPP1 DIPK2B DLC1 DLGAP4 DNAJA1 DNAJB6 DNAJC1 DOCK9 DUSP1 DUSP16 EGFR EIF1 ELF1 ELOVL5 EMCN EPHA4 ETV6 FBXL7 FGD4 FLT1 FMNL2 FMNL3 FNDC3B FXR1 GALNT18 GCH1 GMDS GNAQ GNAS GSK3B GSN HEG1 HNRNPA2B1 HP1BP3 HSP90AA1 HSP90AB1 HSP90B1 HSPA1A HSPA5 HSPA8 HSPB1 HSPH1 HYAL2 ICAM2 ID3 IER2 IFI16 IFI27 IFITM3 IFNAR1 IGFBP7 INPP5A INSR IQCJ-SCHIP1 ITGA5 ITGB1 JUN JUND KCTD8 KLF2 KLF4 KLF6 KLF7 KTN1 LAP3 LATS2 LDLR LIMCH1 LPAR6 LUZP1 MAN1A1 MARCHF3 MBNL1 MCL1 MCPH1 MCTP1 MED13L MFSD2A MIDN MLEC MPDZ MRPL1 MRTFA MSN MT-CO2 MT-ND3 MT1E MT1M MT2A MYH9 MYL12A MYL12B MYO1E NES NFKBIA NHERF2 NOS3 NPAS2 NR4A1 NUFIP2 PACS1 PALM2AKAP2 PAPOLA PDLIM5 PELI1 PICALM PITPNB PITPNC1 PLEKHG1 PLSCR1 PLXNA2 PPA1 PPFIBP1 PPP3CC PTGES3 PTMA PTPN12 RALGAPA1 RALGAPA2 RAPGEF2 RASGRP3 RASIP1 RBFOX2 RBM17 RBPMS RFX3 RGCC RHOA RHOB RIMKLB RPL10 RPS28 RTN1 RUSC2 RYBP S1PR1 SAMD4A SDCBP SELENOW SEM1 SGPP2 SHOC2 SKIL SLC2A3 SLC38A2 SLC39A10 SLC7A1 SLCO4A1 SNAP23 SP100 SPATS2L SPOCK2 SPTAN1 SRGN ST6GAL1 STAG1 STARD4 STAT3 STAU2 STOM STOX2 SUGT1 SUSD6 TAMALIN TANC2 TASOR2 TBC1D1 TBC1D4 TGM2 TM4SF1 TM4SF18 TMEM50B TMPO TMSB10 TMTC2 TNFRSF10D TPM4 TPST2 TPT1 TRA2B TRAK1 TRIM5 TSC22D2 UBC UBE2D3 USP6NL VCL VTI1A WARS1 WWTR1 XAF1 YES1 ZBTB38 ZC3HAV1 ZEB1 ZNRF1 ZSWIM6

Column: media-10.csv--marker; media-10.csv--Ensembl_ID
Genes (100): ABCA6 ABCB11 ADAMTS4 ADAMTSL3 ANOS1 APBB1IP ARHGAP15 ATP1A2 ATP6V1C2 BCL11B BICC1 BMP5 C1QA C3 CA3 CA8 CASQ2 CBLN1 CCL3 CD34 CHRM2 CHRNA2 CLDN5 CLEC2L CNGB1 COL22A1 COL24A1 CPEB4 CREM CRTAM CYSLTR2 DACH1 DCDC2 DNAJB1 EDNRA ERN1 ETNPPL F13A1 FAM163A FERMT1 FHL5 FOLH1 FSHR GOLGA4 GPR149 GPR17 GRM4 GRPR H2AC6 H2BC7 HAP1 HIF1A HSPA1A IFI44L IFIT1 IFIT3 IL16 IL1B IL1R1 ITIH5 JUN LGALS1 LRAT LRRC38 LRTM3 MBP MET MKX MRC1 MS4A4A MYB MYOCD NDNF NMU NPSR1 NPY ONECUT2 PLK2 PLSCR1 PLSCR4 RAB37 RASGEF1C SCML4 SEMA3E SFRP1 SLC19A1 SLC35F3 SMIM36 SMYD1 STAC STMN1 STUM SV2C SYT10 TMEM163 TMSB4X TPBG TRABD2A TRABD2B TRPC3
